Paper: PMC10330322
Source: Rummagene, which extracts columns of genes from supplementary tables. Genes are given as human symbols even where the study used another organism, and not in the table's order.

Column: v1.xml-Table_1-writer
Genes (8): ALKBH8 FTSJ1 MRM1 MRM2 NSUN3 TRIT1 TRMT5 TYW1

Column: v1.xml-Table_3-writer
Genes (10): ALKBH1 CDKAL1 FTSJ1 METTL3 MRM2 PUS1 TFB1M TGS1 TRMT1 TRMT2B
